Source: Rummagene, which extracts columns of genes from supplementary tables. Genes are given as human symbols even where the study used another organism, and not in the table's order.

Genes (20): AREG, B3GNT7, CD160, CD7, CLIC3, CMC1, FGFBP2, GNLY, GZMA, GZMB, IFNG, KLRB1, KLRC1, KLRD1, KLRF1, PRF1, PTGDS, SPON2, XCL1, XCL2
Column: tcr-13-11-5856-supplementary.pdf-0-Unnamed_0

Genes (20): C1QA, C1QB, C1QC, CALHM6, CCL3, CD163, CD5L, CFP, CPVL, CST3, CTSB, FCGR3A, FOLR2, LIPA, MARCO, MS4A6A, MS4A7, SLC40A1, VCAM1, VSIG4
Column: tcr-13-11-5856-supplementary.pdf-0-Unnamed_1

Genes (20): ALB, APOA1, APOA2, APOC3, APOH, CYP2E1, FGA, FGB, FGG, HP, HPX, MT1G, MT1H, ORM1, ORM2, RBP4, SAA1, SAA4, TF, TTR
Column: tcr-13-11-5856-supplementary.pdf-0-Unnamed_2

Genes (20): ALB, AMBP, APOA1, APOA2, APOC3, CFB, CFHR1, CFHR2, CLU, EPHX1, F2, GC, KNG1, ORM1, PRAP1, RARRES2, RBP4, SPINK1, TTR, VTN
Column: tcr-13-11-5856-supplementary.pdf-0-Unnamed_3

Genes (12): CD27, CD38, FKBP11, HERPUD1, HSP90B1, ITM2C, JCHAIN, MZB1, PIM2, PRDX4, SEC11C, SSR4
Column: tcr-13-11-5856-supplementary.pdf-0-Unnamed_4

Genes (20): AKAP12, CAVIN2, CD9, CRIP2, EMP1, GNG11, HES1, HYAL2, ID1, IFI27, IGFBP7, MGP, NHERF2, PLPP1, RAMP2, RNASE1, SOCS3, SPARCL1, SPRY1, TM4SF1
Column: tcr-13-11-5856-supplementary.pdf-0-Unnamed_5

Genes (20): ACTA2, ADIRF, BGN, C7, CALD1, CCN2, COL1A1, COL3A1, COLEC11, DCN, GPX3, IGFBP3, IGFBP7, LUM, RBP1, RGS5, SPARC, SPARCL1, TAGLN, TPM2
Column: tcr-13-11-5856-supplementary.pdf-0-Unnamed_6

Genes (20): ANKRD37, ANXA1, BIRC3, CCR7, CRIP1, DOK2, GPR171, HSPA1A, HSPB1, HSPH1, IL7R, ITM2A, LMNA, LTB, NFKB1, RGCC, SPOCK2, TNFRSF4, TRAT1, ZFP36L2
Column: tcr-13-11-5856-supplementary.pdf-0-Unnamed_7

Genes (12): CD1C, CD1E, CD74, CLEC9A, CPVL, CSF2RA, CST3, GPR183, IDO1, LYZ, RNASE6, SNX3
Column: tcr-13-11-5856-supplementary.pdf-0-Unnamed_8

Genes (20): ANXA4, CCN1, CD24, CLDN4, DEFB1, ELF3, EPCAM, FXYD2, KRT18, KRT19, KRT7, KRT8, MMP7, NTS, S100A6, SOX4, SPP1, TACSTD2, TM4SF4, TNFRSF12A
Column: tcr-13-11-5856-supplementary.pdf-0-Unnamed_9

Genes (14): ADAM28, BANK1, BIRC3, CCR7, CD52, CD74, CD83, FCRLA, GPR183, HERPUD1, LTB, LY9, MS4A1, RUBCNL
Column: tcr-13-11-5856-supplementary.pdf-0-Unnamed_10

Genes (20): AKAP12, CAVIN2, CCL14, CD36, CLEC1B, CRHBP, CTSL, DNASE1L3, FAM167B, FCGR2B, FCN2, FCN3, GNG11, HES1, IFI27, LIFR, OIT3, PLPP3, STAB1, TSPAN7
Column: tcr-13-11-5856-supplementary.pdf-0-Unnamed_11

Genes (20): ADH1A, ADH1B, ADH1C, ADH4, AGXT, ALDOB, ANGPTL3, ARG1, CYB5A, CYP2E1, DCXR, FABP1, FBP1, GATM, GSTA1, HPD, MT1E, MT1X, NNMT, RIDA
Column: tcr-13-11-5856-supplementary.pdf-0-Unnamed_12

Genes (20): ALOX5AP, AREG, B3GNT7, CCL5, CD160, CD7, CMC1, CST7, CTSW, GNLY, GZMA, GZMB, IFITM1, ISG20, KLRB1, KLRC1, KLRC2, KLRD1, KLRF1, PRF1
Column: tcr-13-11-5856-supplementary.pdf-0-Unnamed_13

Genes (20): BIRC5, CENPF, CKS1B, CORO1A, GZMA, H4C3, HBB, HMGB2, MKI67, NUSAP1, PCLAF, PCNA, PTTG1, RRM2, STMN1, TK1, TOP2A, TUBA1B, TUBB, TYMS
Column: tcr-13-11-5856-supplementary.pdf-0-Unnamed_14

Genes (20): ADH1C, AGT, AKR1C3, ANXA4, CA1, CCL26, CFH, CFHR1, CLU, DEFB1, GC, HMGCS2, LYZ, NR0B2, RARRES2, S100A8, S100A9, TDO2, TM4SF4, VTN
Column: tcr-13-11-5856-supplementary.pdf-0-Unnamed_15

Genes (20): AFP, AGT, AKR1B10, AKR1C1, AKR1C2, AKR1C3, AMBP, CD63, CLU, FGG, FGL1, GSTA2, GTSF1, KRT8, NQO1, PAGE2, PTGR1, SERPINA1, TM4SF4, TUBA1B
Column: tcr-13-11-5856-supplementary.pdf-0-Unnamed_16

Genes (20): AIF1, BASP1, C1QA, C1QB, CCL3, CD163, CD5L, CETP, CST3, CXCL2, CYBB, IER3, ITLN1, LIPA, MARCO, MS4A6A, PDK4, SDC3, SLC40A1, VCAM1
Column: tcr-13-11-5856-supplementary.pdf-0-Unnamed_17

Genes (18): ALOX5AP, ASS1, CD69, CD7, CMC1, DCXR, FGG, HBA1, HBA2, HBB, HRG, KLRB1, KLRF1, MT1G, MT1H, MT1X, NNMT, XCL2
Column: tcr-13-11-5856-supplementary.pdf-0-Unnamed_18

Genes (20): ALB, AMBP, APOA1, APOA2, APOC3, APOH, CRP, GC, HP, MT1F, MT1G, MT1H, MT1M, MT2A, ORM1, PTTG1, RARRES2, SAA1, TF, TTR
Column: tcr-13-11-5856-supplementary.pdf-0-Unnamed_19

Genes (17): AIF1, CD74, CDK1, CDKN3, CKS1B, CST3, H4C3, HMGB2, LYZ, MNDA, PCLAF, PTTG1, SNX10, STMN1, TOP2A, TUBA1B, TUBB
Column: tcr-13-11-5856-supplementary.pdf-0-Unnamed_20

Genes (20): AIF1, AP1S2, CCL20, COXFA4L3, CSTA, CXCL2, CXCL8, CYBB, EREG, FCER1G, FCN1, G0S2, IER3, IL1B, LST1, RNF144B, S100A8, S100A9, THBS1, TIMP1
Column: tcr-13-11-5856-supplementary.pdf-0-Unnamed_21

Genes (20): AREG, CLIC3, CXCR3, GPR183, GZMB, HERPUD1, IRF4, IRF7, IRF8, ITM2C, JCHAIN, LDLRAD4, NR4A3, PLD4, PTGDS, RGS2, SEL1L3, SOX4, TCL1A, TSPAN13
Column: tcr-13-11-5856-supplementary.pdf-0-Unnamed_22

Genes (20): ALOX5AP, ANXA1, AREG, CAPG, CPA3, CTSG, GATA2, HDC, HPGD, HPGDS, IL33R, LTC4S, MS4A2, RGS13, RHEX, SLC18A2, TPSAB1, TPSB2, TSC22D1, VWA5A
Column: tcr-13-11-5856-supplementary.pdf-0-Unnamed_23

Genes (200): ACTR2, ADI1, AHSA1, ALB, ALDOA, AMBP, AMD1, ANG, ANXA2, ANXA5, APOA1, APOC3, ATP1B3, ATP6V0B, BAG3, BANF1, BATF, CACYBP, CALM1, CAPG, CAPZA2, CCL20, CCT2, CCT3, CCT4, CCT5, CCT6A, CD5L, CD63, CDC123, CDC42SE1, CHMP5, CHORDC1, CHST12, CKS1B, CKS2, CLIC1, CLTA, COMMD3, COXFA4L2, CSNK1D, CTSB, CYRIB, DDX3X, DNAJB4, DNAJB6, DNASE1L3, DRAP1, DSTN, DYNLL1, ECHS1, EEF1E1, EML4, ENO1, ENY2, EPS15, ERH, F2, FABP5, FCN3, FDPS, FGA, FGG, FKBP1A, FKBP4, FTH1, FUS, FYN, GABARAPL1, GAPDH, GC, GCC2, GNG5, GPN1, GPR171, GRN, H3-3A, HIGD2A, HMGA1, HPRT1, HPX, HSP90AA1, HSP90AB1, HSPA4, HSPA6, HSPD1, HSPE1, HSPH1, IER5, IL7R, ISG20L2, KLRB1, KNG1, LAMTOR5, LGALS3, LMNA, LPCAT1, LRIF1, LSM2, LSM5, MARCKSL1, MAZ, MDK, MRPL13, MRPL18, MYLIP, NDUFB3, NEDD8, NEU1, NHP2, NME1, NPC2, NQO1, NUDC, NUTF2, PABPC1, PAPOLA, PDIA6, PEBP1, PELI1, PFDN2, PFKFB3, PFN1, PIK3R1, PIP4K2A, PKM, PLEKHA2, PLP2, PMAIP1, POLR2B, PPP1CB, PRDX1, PRDX4, PRR7, PRRC2C, PSAP, PSMB5, PSMD14, PSMD4, PTGES3, PTP4A2, RAB9A, RAC1, RALA, RAN, RAP1B, RARRES2, RASSF1, RBP4, RBPJ, RCAN3, RGCC, RHEB, RORA, RPA3, RPLP0, RPLP2, RPS12, RPS27L, S100A10, S100A11, S100A6, S100A8, SAT1, SCAF11, SEC61G, SERPINC1, SERPING1, SERPINH1, SF1, SF3B1, SFPQ, SH3BGRL3, SKAP2, SLBP, SLC38A1, SNRPE, SNRPF, SNX3, STIP1, STMN1, STOML2, TALDO1, TNFAIP8, TPI1, TRMT112, TTR, TUBA1B, TUBA1C, TUBA4A, TUBB, TXN, UBB, UBC, UBE2A, USP36, UTRN, VDAC1, YWHAZ, ZNF706
Column: tcr-13-11-5856-supplementary.pdf-2-SPP1

Paper: PMC11651828
